Gene lists read by software from the paper's tables and supplementary files (Rummagene). Names were converted to human gene symbols, whatever the organism studied; row order is not kept.

Genes (8): AKT2 CCL27 CSF1R DEFB104A IFNA2 IKBKG PIK3CB PTGDS
Column: 41598_2022_13013_MOESM8_ESM.xlsx-Sheet1-Unnamed_54
Caption: N represents the number of all marker mRNAs, which is 2025. When k < **3**  Supplementary Table 3

Genes (8): CCL28 CSF2RA EDN1 GSK3B IFNA4 NFKB1 PIK3CD TMSB4X
Column: 41598_2022_13013_MOESM8_ESM.xlsx-Sheet1-Unnamed_55
Caption: N represents the number of all marker mRNAs, which is 2025. When k < **3**  Supplementary Table 3

Genes (8): CCL3 CSF2RB EDN2 IFNA5 INPP5D PGLYRP1 PIK3CG RELA
Column: 41598_2022_13013_MOESM8_ESM.xlsx-Sheet1-Unnamed_56
Caption: N represents the number of all marker mRNAs, which is 2025. When k < **3**  Supplementary Table 3

Genes (8): CCL3L3 CD22 CSF3R EDN3 IFNA6 NFKBIA PIK3R5 ZC3HAV1
Column: 41598_2022_13013_MOESM8_ESM.xlsx-Sheet1-Unnamed_57
Caption: N represents the number of all marker mRNAs, which is 2025. When k < **3**  Supplementary Table 3

Genes (8): CCL4 CD72 CX3CR1 FGF10 IFNA7 NFKBIB PIK3R1 TMSB15A
Column: 41598_2022_13013_MOESM8_ESM.xlsx-Sheet1-Unnamed_58
Caption: N represents the number of all marker mRNAs, which is 2025. When k < **3**  Supplementary Table 3

Genes (8): CCL4L1 CXCR3 FGF2 IFNA8 NFKBIE PIK3R2 PTPN6 S100B
Column: 41598_2022_13013_MOESM8_ESM.xlsx-Sheet1-Unnamed_59
Caption: N represents the number of all marker mRNAs, which is 2025. When k < **3**  Supplementary Table 3

Genes (8): CCL5 CD28 CXCR4 HTN3 IFNA10 LILRB3 PIK3R3 S100A13
Column: 41598_2022_13013_MOESM8_ESM.xlsx-Sheet1-Unnamed_60
Caption: N represents the number of all marker mRNAs, which is 2025. When k < **3**  Supplementary Table 3

Genes (8): CCL7 CXCR5 FCGR2B FYN ICOS IFNA13 LECT2 S100A6
Column: 41598_2022_13013_MOESM8_ESM.xlsx-Sheet1-Unnamed_61
Caption: N represents the number of all marker mRNAs, which is 2025. When k < **3**  Supplementary Table 3

Genes (8): CCL8 CD40LG CXCR6 DEFB119 IFNA14 PF4 RASGRP3 SHC2
Column: 41598_2022_13013_MOESM8_ESM.xlsx-Sheet1-Unnamed_62
Caption: N represents the number of all marker mRNAs, which is 2025. When k < **3**  Supplementary Table 3

Genes (8): CD320 CYSLTR1 DEFB107A IFNA16 PF4V1 PIK3R5 PLCG2 SHC4
Column: 41598_2022_13013_MOESM8_ESM.xlsx-Sheet1-Unnamed_63
Caption: N represents the number of all marker mRNAs, which is 2025. When k < **3**  Supplementary Table 3

Genes (8): CD40LG CYSLTR2 DEFB105A IFNA17 PIK3R1 PLAU PRKCB SHC3
Column: 41598_2022_13013_MOESM8_ESM.xlsx-Sheet1-Unnamed_64
Caption: N represents the number of all marker mRNAs, which is 2025. When k < **3**  Supplementary Table 3

Genes (8): CD70 EDNRA IFITM1 IFNA21 PIK3R2 PPBP SERPIND1 SHC1
Column: 41598_2022_13013_MOESM8_ESM.xlsx-Sheet1-Unnamed_65
Caption: N represents the number of all marker mRNAs, which is 2025. When k < **3**  Supplementary Table 3

Genes (7): ADA2 DEFB129 EDNRB GRB2 IFNG PIK3R3 PROK2
Column: 41598_2022_13013_MOESM8_ESM.xlsx-Sheet1-Unnamed_66
Caption: N represents the number of all marker mRNAs, which is 2025. When k < **3**  Supplementary Table 3

Genes (7): CER1 DEFB127 EGFR KIR2DL1 PIK3CA RNASE2 SOS1
Column: 41598_2022_13013_MOESM8_ESM.xlsx-Sheet1-Unnamed_67
Caption: N represents the number of all marker mRNAs, which is 2025. When k < **3**  Supplementary Table 3

Genes (7): CGA ENG KIR2DL3 PIK3CB S100P SAA1 SOS2
Column: 41598_2022_13013_MOESM8_ESM.xlsx-Sheet1-Unnamed_68
Caption: N represents the number of all marker mRNAs, which is 2025. When k < **3**  Supplementary Table 3

Genes (7): CGB1 EPOR HRAS KIR2DL4 PIK3CD S100A7 SAA2
Column: 41598_2022_13013_MOESM8_ESM.xlsx-Sheet1-Unnamed_69
Caption: N represents the number of all marker mRNAs, which is 2025. When k < **3**  Supplementary Table 3

Genes (7): CGB2 DEFB104A ESR1 KIR3DL1 KRAS PIK3CG SBDS
Column: 41598_2022_13013_MOESM8_ESM.xlsx-Sheet1-Unnamed_70
Caption: N represents the number of all marker mRNAs, which is 2025. When k < **3**  Supplementary Table 3

Genes (7): AKT3 CGB5 DEFB126 ESR2 KIR3DL2 NRAS SEMA3A
Column: 41598_2022_13013_MOESM8_ESM.xlsx-Sheet1-Unnamed_71
Caption: N represents the number of all marker mRNAs, which is 2025. When k < **3**  Supplementary Table 3

Genes (7): AKT1 ARAF CGB7 DEFB106B ESRRA KLRC1 SEMA3B
Column: 41598_2022_13013_MOESM8_ESM.xlsx-Sheet1-Unnamed_72
Caption: N represents the number of all marker mRNAs, which is 2025. When k < **3**  Supplementary Table 3

Genes (7): AKT2 BRAF CGB8 DEFB104B ESRRB KLRC2 SEMA3C
Column: 41598_2022_13013_MOESM8_ESM.xlsx-Sheet1-Unnamed_73
Caption: N represents the number of all marker mRNAs, which is 2025. When k < **3**  Supplementary Table 3

Genes (7): CHGA DEFB107B ESRRG KLRC3 MAP3K8 RAF1 SEMA3D
Column: 41598_2022_13013_MOESM8_ESM.xlsx-Sheet1-Unnamed_74
Caption: N represents the number of all marker mRNAs, which is 2025. When k < **3**  Supplementary Table 3

Genes (7): CHGB FGFR1 KLRD1 MAP3K14 MICA PGLYRP3 SEMA3E
Column: 41598_2022_13013_MOESM8_ESM.xlsx-Sheet1-Unnamed_75
Caption: N represents the number of all marker mRNAs, which is 2025. When k < **3**  Supplementary Table 3

Genes (7): CKLF FGFR2 LTA MICB PDCD1 PGLYRP2 SEMA3F
Column: 41598_2022_13013_MOESM8_ESM.xlsx-Sheet1-Unnamed_76
Caption: N represents the number of all marker mRNAs, which is 2025. When k < **3**  Supplementary Table 3

Genes (7): CIITA CLCF1 CTLA4 FGFR3 S100A10 SEMA3G ULBP3
Column: 41598_2022_13013_MOESM8_ESM.xlsx-Sheet1-Unnamed_77
Caption: N represents the number of all marker mRNAs, which is 2025. When k < **3**  Supplementary Table 3

Genes (7): CLEC11A FGFR4 MICA PTPN6 S100A2 SEMA4A ULBP2
Column: 41598_2022_13013_MOESM8_ESM.xlsx-Sheet1-Unnamed_78
Caption: N represents the number of all marker mRNAs, which is 2025. When k < **3**  Supplementary Table 3

Genes (7): CBLC CMA1 DEFB125 FGFRL1 MICB SEMA4B ULBP1
Column: 41598_2022_13013_MOESM8_ESM.xlsx-Sheet1-Unnamed_79
Caption: N represents the number of all marker mRNAs, which is 2025. When k < **3**  Supplementary Table 3

Genes (7): CBL CMTM1 DEFB123 FLT1 KLRK1 NFYA SEMA4C
Column: 41598_2022_13013_MOESM8_ESM.xlsx-Sheet1-Unnamed_80
Caption: N represents the number of all marker mRNAs, which is 2025. When k < **3**  Supplementary Table 3

Genes (7): CBLB CMTM2 DEFB105B FLT3 HCST NFYB SEMA4D
Column: 41598_2022_13013_MOESM8_ESM.xlsx-Sheet1-Unnamed_81
Caption: N represents the number of all marker mRNAs, which is 2025. When k < **3**  Supplementary Table 3

Genes (7): CD48 CMTM3 DEFB132 FLT4 IL2 NFYC SEMA4F
Column: 41598_2022_13013_MOESM8_ESM.xlsx-Sheet1-Unnamed_82
Caption: N represents the number of all marker mRNAs, which is 2025. When k < **3**  Supplementary Table 3

Genes (7): CD244 CMTM4 FPR1 IL4 LCN12 LGMN SEMA4G
Column: 41598_2022_13013_MOESM8_ESM.xlsx-Sheet1-Unnamed_83
Caption: N represents the number of all marker mRNAs, which is 2025. When k < **3**  Supplementary Table 3

Genes (7): CMTM5 FPR2 IL5 PGLYRP4 PPP3CA PSMB8 SEMA5A
Column: 41598_2022_13013_MOESM8_ESM.xlsx-Sheet1-Unnamed_84
Caption: N represents the number of all marker mRNAs, which is 2025. When k < **3**  Supplementary Table 3

Genes (7): CMTM6 FSHR IL10 PPP3CB PSMC1 S100A11 SEMA5B
Column: 41598_2022_13013_MOESM8_ESM.xlsx-Sheet1-Unnamed_85
Caption: N represents the number of all marker mRNAs, which is 2025. When k < **3**  Supplementary Table 3

Genes (7): CMTM7 GALR2 IFNG PPP3CC PSMC2 S100A5 SEMA6A
Column: 41598_2022_13013_MOESM8_ESM.xlsx-Sheet1-Unnamed_86
Caption: N represents the number of all marker mRNAs, which is 2025. When k < **3**  Supplementary Table 3

Genes (7): CMTM8 CSF2 GALR3 PPP3R1 PSMC3 S100A3 SEMA6B
Column: 41598_2022_13013_MOESM8_ESM.xlsx-Sheet1-Unnamed_87
Caption: N represents the number of all marker mRNAs, which is 2025. When k < **3**  Supplementary Table 3

Genes (7): CNTF GCGR PPP3R2 PSMC4 S100A1 SEMA6C TNF
Column: 41598_2022_13013_MOESM8_ESM.xlsx-Sheet1-Unnamed_88
Caption: N represents the number of all marker mRNAs, which is 2025. When k < **3**  Supplementary Table 3

Genes (7): CDK4 CHP2 CORT DEFB128 GHR PSMC5 SEMA6D
Column: 41598_2022_13013_MOESM8_ESM.xlsx-Sheet1-Unnamed_89
Caption: N represents the number of all marker mRNAs, which is 2025. When k < **3**  Supplementary Table 3

Genes (7): CRH DEFB108B GHRHR NFAT5 PSMC6 RASGRP1 SEMA7A
Column: 41598_2022_13013_MOESM8_ESM.xlsx-Sheet1-Unnamed_90
Caption: N represents the number of all marker mRNAs, which is 2025. When k < **3**  Supplementary Table 3

Genes (7): CSF1 GHSR HTN1 NFATC1 PDK1 PSMD1 SLIT1
Column: 41598_2022_13013_MOESM8_ESM.xlsx-Sheet1-Unnamed_91
Caption: N represents the number of all marker mRNAs, which is 2025. When k < **3**  Supplementary Table 3

Genes (7): CSF2 GIPR LMBR1L NFATC2 PLCG1 PSMD2 SLIT2
Column: 41598_2022_13013_MOESM8_ESM.xlsx-Sheet1-Unnamed_92
Caption: N represents the number of all marker mRNAs, which is 2025. When k < **3**  Supplementary Table 3

Genes (7): CSF3 GLP1R NFATC3 PRKCQ PSMD3 S100A7A TNC
Column: 41598_2022_13013_MOESM8_ESM.xlsx-Sheet1-Unnamed_93
Caption: N represents the number of all marker mRNAs, which is 2025. When k < **3**  Supplementary Table 3

Genes (6): CSH1 DEFB118 GLP2R NFATC4 PSMD4 TYMP
Column: 41598_2022_13013_MOESM8_ESM.xlsx-Sheet1-Unnamed_94
Caption: N represents the number of all marker mRNAs, which is 2025. When k < **3**  Supplementary Table 3

Genes (6): COLEC12 CSH2 GNRHR PRKCA PSMD5 XCL1
Column: 41598_2022_13013_MOESM8_ESM.xlsx-Sheet1-Unnamed_95
Caption: N represents the number of all marker mRNAs, which is 2025. When k < **3**  Supplementary Table 3

Genes (6): CSHL1 GPR17 PRKCB PSMD7 TMSB4Y XCL2
Column: 41598_2022_13013_MOESM8_ESM.xlsx-Sheet1-Unnamed_96
Caption: N represents the number of all marker mRNAs, which is 2025. When k < **3**  Supplementary Table 3

Genes (5): CSPG5 DEFB131A GPR32 PRKCG PSMD8
Column: 41598_2022_13013_MOESM8_ESM.xlsx-Sheet1-Unnamed_97
Caption: N represents the number of all marker mRNAs, which is 2025. When k < **3**  Supplementary Table 3

Genes (5): CTF1 DEFB134 GPR33 PSMD10 SH2D1B
Column: 41598_2022_13013_MOESM8_ESM.xlsx-Sheet1-Unnamed_98
Caption: N represents the number of all marker mRNAs, which is 2025. When k < **3**  Supplementary Table 3

Genes (5): CCN2 DEFB130A HNF4A PSMD11 SH2D1A
Column: 41598_2022_13013_MOESM8_ESM.xlsx-Sheet1-Unnamed_99
Caption: N represents the number of all marker mRNAs, which is 2025. When k < **3**  Supplementary Table 3

Genes (5): CTSG DEFB124 HNF4G IFNGR1 PSMD13
Column: 41598_2022_13013_MOESM8_ESM.xlsx-Sheet1-Unnamed_100
Caption: N represents the number of all marker mRNAs, which is 2025. When k < **3**  Supplementary Table 3

Genes (5): CX3CL1 DEFB121 HTR3A IFNGR2 PSME1
Column: 41598_2022_13013_MOESM8_ESM.xlsx-Sheet1-Unnamed_101
Caption: N represents the number of all marker mRNAs, which is 2025. When k < **3**  Supplementary Table 3

Genes (5): CXCL1 DEFB116 HTR3B IFNA1 PSME2
Column: 41598_2022_13013_MOESM8_ESM.xlsx-Sheet1-Unnamed_102
Caption: N represents the number of all marker mRNAs, which is 2025. When k < **3**  Supplementary Table 3

Genes (5): CXCL10 DEFB115 HTR3C IFNA2 RELB
Column: 41598_2022_13013_MOESM8_ESM.xlsx-Sheet1-Unnamed_103
Caption: N represents the number of all marker mRNAs, which is 2025. When k < **3**  Supplementary Table 3

Genes (5): CXCL11 DEFB114 HTR3D IFNA4 RFX5
Column: 41598_2022_13013_MOESM8_ESM.xlsx-Sheet1-Unnamed_104
Caption: N represents the number of all marker mRNAs, which is 2025. When k < **3**  Supplementary Table 3

Genes (5): CXCL12 DEFB113 HTR3E IFNA5 RFXAP
Column: 41598_2022_13013_MOESM8_ESM.xlsx-Sheet1-Unnamed_105
Caption: N represents the number of all marker mRNAs, which is 2025. When k < **3**  Supplementary Table 3

Genes (5): CXCL13 DEFB112 IFNA6 IFNAR1 SLC10A2
Column: 41598_2022_13013_MOESM8_ESM.xlsx-Sheet1-Unnamed_106
Caption: N represents the number of all marker mRNAs, which is 2025. When k < **3**  Supplementary Table 3

Genes (5): CXCL14 DEFB110 IFNA7 IFNAR2 TAP1
Column: 41598_2022_13013_MOESM8_ESM.xlsx-Sheet1-Unnamed_107
Caption: N represents the number of all marker mRNAs, which is 2025. When k < **3**  Supplementary Table 3

Genes (5): CXCL16 IFNA8 IFNGR1 TAP2 TMSB15B
Column: 41598_2022_13013_MOESM8_ESM.xlsx-Sheet1-Unnamed_108
Caption: N represents the number of all marker mRNAs, which is 2025. When k < **3**  Supplementary Table 3

Genes (5): CXCL2 IFNA13 IGF1R S100Z THBS1
Column: 41598_2022_13013_MOESM8_ESM.xlsx-Sheet1-Unnamed_110
Caption: N represents the number of all marker mRNAs, which is 2025. When k < **3**  Supplementary Table 3

Genes (5): CXCL3 IFNA14 IGF2R KLRC4 MAVS
Column: 41598_2022_13013_MOESM8_ESM.xlsx-Sheet1-Unnamed_111
Caption: N represents the number of all marker mRNAs, which is 2025. When k < **3**  Supplementary Table 3

Genes (5): AP3B1 CXCL5 IFNA16 IL10RA S100A14
Column: 41598_2022_13013_MOESM8_ESM.xlsx-Sheet1-Unnamed_112
Caption: N represents the number of all marker mRNAs, which is 2025. When k < **3**  Supplementary Table 3

Genes (5): CXCL6 IFNA17 IL10RB LCN10 RFXANK
Column: 41598_2022_13013_MOESM8_ESM.xlsx-Sheet1-Unnamed_113
Caption: N represents the number of all marker mRNAs, which is 2025. When k < **3**  Supplementary Table 3

Genes (5): CXCL9 IFNA21 IL11RA PSMD6 S100A16
Column: 41598_2022_13013_MOESM8_ESM.xlsx-Sheet1-Unnamed_114
Caption: N represents the number of all marker mRNAs, which is 2025. When k < **3**  Supplementary Table 3

Genes (5): CCN1 DEFB136 IFNB1 IL12RB1 PSME3
Column: 41598_2022_13013_MOESM8_ESM.xlsx-Sheet1-Unnamed_115
Caption: N represents the number of all marker mRNAs, which is 2025. When k < **3**  Supplementary Table 3

Genes (5): DEFA1 IFNAR1 IL12RB2 PSMD14 ZC3HAV1L
Column: 41598_2022_13013_MOESM8_ESM.xlsx-Sheet1-Unnamed_116
Caption: N represents the number of all marker mRNAs, which is 2025. When k < **3**  Supplementary Table 3

Genes (5): DEFA5 IFI30 IFNAR1 IL13RA2 TNFSF10
Column: 41598_2022_13013_MOESM8_ESM.xlsx-Sheet1-Unnamed_118
Caption: N represents the number of all marker mRNAs, which is 2025. When k < **3**  Supplementary Table 3

Genes (5): AZU1 DEFB1 IL15RA PROCR TNFRSF10D
Column: 41598_2022_13013_MOESM8_ESM.xlsx-Sheet1-Unnamed_119
Caption: N represents the number of all marker mRNAs, which is 2025. When k < **3**  Supplementary Table 3

Genes (5): ADRM1 DEFB103A IL17RA S100G TNFRSF10C
Column: 41598_2022_13013_MOESM8_ESM.xlsx-Sheet1-Unnamed_120
Caption: N represents the number of all marker mRNAs, which is 2025. When k < **3**  Supplementary Table 3

Genes (5): DEFB104A ECPAS IL17RB TCHHL1 TNFRSF10B
Column: 41598_2022_13013_MOESM8_ESM.xlsx-Sheet1-Unnamed_121
Caption: N represents the number of all marker mRNAs, which is 2025. When k < **3**  Supplementary Table 3

Genes (5): DKK1 IL17RC TINAGL1 TNFRSF10A TRPC4AP
Column: 41598_2022_13013_MOESM8_ESM.xlsx-Sheet1-Unnamed_122
Caption: N represents the number of all marker mRNAs, which is 2025. When k < **3**  Supplementary Table 3

Genes (5): CD209 EBI3 FASLG IFNGR1 IL17RD
Column: 41598_2022_13013_MOESM8_ESM.xlsx-Sheet1-Unnamed_123
Caption: N represents the number of all marker mRNAs, which is 2025. When k < **3**  Supplementary Table 3

Genes (5): EDN1 FAS IL17RE SLC22A17 UBXN1
Column: 41598_2022_13013_MOESM8_ESM.xlsx-Sheet1-Unnamed_124
Caption: N represents the number of all marker mRNAs, which is 2025. When k < **3**  Supplementary Table 3

Genes (5): EDN2 ERAP1 GZMB IL18R1 WFIKKN1
Column: 41598_2022_13013_MOESM8_ESM.xlsx-Sheet1-Unnamed_125
Caption: N represents the number of all marker mRNAs, which is 2025. When k < **3**  Supplementary Table 3

Genes (5): EDN3 IL18RAP PRF1 TAPBPL WFDC2
Column: 41598_2022_13013_MOESM8_ESM.xlsx-Sheet1-Unnamed_126
Caption: N represents the number of all marker mRNAs, which is 2025. When k < **3**  Supplementary Table 3

Genes (5): CASP3 EGF ERAP2 IL1R1 IL6
Column: 41598_2022_13013_MOESM8_ESM.xlsx-Sheet1-Unnamed_127
Caption: N represents the number of all marker mRNAs, which is 2025. When k < **3**  Supplementary Table 3

Genes (5): BID EPGN IL1R2 ULBP3 UMODL1
Column: 41598_2022_13013_MOESM8_ESM.xlsx-Sheet1-Unnamed_128
Caption: N represents the number of all marker mRNAs, which is 2025. When k < **3**  Supplementary Table 3

Paper: PMC9135727 (part 2 of 2)
